Gene lists read by software from the paper's tables and supplementary files (Rummagene). Names were converted to human gene symbols, whatever the organism studied; row order is not kept.

Genes (15): ITPR2 PDIA5 PDIA2 TLR4 TP53 BCL2L11 CXCR4 CASP8 CCL2 CYBB HMOX1 TRIB3 CXCL2 ERN1 IRS1
Column: 12883_2022_Article_2709.nxml--Gene
Caption: genes between the tumor and normal sets. With the filter conditions of p value< 0.00**1**  Full names and p-value of the 16 genes associated with ERSCXCL2ERN1IRS1HCP5CASP8CCL2TLR4TRIB3PDIA5CXCR4HMOX1ITPR2CYBBPDIA2BCL2L11TP53

Paper: PMC9131635
